Paper: PMC3439379
Source: Rummagene, which extracts columns of genes from supplementary tables. Genes are given as human symbols even where the study used another organism, and not in the table's order.

Column: 1559-0275-9-7.nxml--Gene_symbol
Caption: altered expression levels in breast tumors. We used the online gene expression database Oncomine [**1**]  The top ten shortlisted molecules with reports of overexpression at transcript level but with no protein level studies in breast cancersRRBP1XPNPEP3RCOR3CDS2LSRPDE4DIPPGPEP1C9ORF46KIFAP3ZYG11A
Genes (9): CDS2, RCOR3, XPNPEP3, PGPEP1, RRBP1, PDE4DIP, ZYG11A, LSR, KIFAP3
